Paper: PMC11742582
Gene lists read by software from the paper's tables and supplementary files (Rummagene). Names were converted to human gene symbols, whatever the organism studied; row order is not kept.

Column: main.nxml-Table_1-Gene_name
Genes (36): CENPA, H2AB1, H2AC1, H2AC12, H2AC14, H2AC20, H2AC21, H2AC25, H2AC6, H2AC7, H2AJ, H2AX, H2AZ1, H2AZ2, H2BC1, H2BC11, H2BC12, H2BC13, H2BC14, H2BC15, H2BC17, H2BC18, H2BC21, H2BC26, H2BC3, H2BC5, H2BC9, H2BK1, H2BN1, H2BW1, H2BW2, H3-4, H3-5, H3Y1, H3Y2, H4C7
